Paper: PMC8782285
Source: Rummagene, which extracts columns of genes from supplementary tables. Genes are given as human symbols even where the study used another organism, and not in the table's order.

Column: pone.0254972.s001.xlsx-BEHCET-Unnamed_0; pone.0254972.s001.xlsx-SARCOIDOSE-Unnamed_0; pone.0254972.s001.xlsx-TOXO-Unnamed_0
Caption: (XLSX)  Click here for additional data file
Genes (14): IL4, IL15, IL9, IL5, CXCL10, TNF, IL13, VEGFA, IL1RN, IL17A, IL6, IL2, CCL5, IL10
